Gene lists read by software from the paper's tables and supplementary files (Rummagene). Names were converted to human gene symbols, whatever the organism studied; row order is not kept.

Genes (23): MRPL18 MRPL45 MRPS18B MRPL9 MRPL10 MRPS23 MRPL28 MRPS9 MRPL49 MRPS7 MRPL13 MRPL43 MRPL3 DAP3 MRPS11 MRPL1 MRPL15 MRPL24 MRPS16 MRPL11 MRPL27 MRPL2 MRPL22
Column: v1.xml-TABLE_I-Protein; v1.xml-TABLE_II-Unnamed_0

Genes (19): MRPS23 MRPL28 MRPL24 MRPL49 MRPS9 MRPS11 MRPL10 MRPL27 MRPL43 MRPS18B MRPL3 MRPL15 MRPL2 MRPL9 MRPL18 MRPS16 MRPL45 MRPL13 MRPL40
Column: v1.xml-TABLE_III-MRP

Paper: PMC2775136
